Paper: PMC5859056
Source: Rummagene, which extracts columns of genes from supplementary tables. Genes are given as human symbols even where the study used another organism, and not in the table's order.

Column: 467_2017_Article_3629.nxml--Protein
Caption: renal pelvis and ureter has a different embryological origin, arising from the ureteric bud [**1**]  Proteins/molecular pathways involved in ureteric developmentSHHPTCH1 receptorBMP4TSHZ3MYOCDTBX18DLGH1
Genes (6): BMP4, DLG1, MYOCD, SHH, TBX18, TSHZ3
